Source: Rummagene, which extracts columns of genes from supplementary tables. Genes are given as human symbols even where the study used another organism, and not in the table's order.

Genes (359): ACVR2B MAP3K2 TLK2 CDC42BPB TAOK3 CDK17 EPHA8 PHKG1 FGFR3 LIMK2 CAMK2G MAST1 CSNK1D TSSK1B STK38L CDC42BPA STK35 AXL CAMK1G MARK2 STK17B NEK7 AAK1 FES CDK3 BRSK1 STK33 AKT3 LTK CAMK1 SIK3 MST1 DDR2 FGR IRAK4 LIMK1 ROS1 MARK4 GRK2 HIPK3 HIPK4 ROCK1 WEE2 MYLK2 DDR1 NEK9 FER MAP2K5 DYRK1B EPHB1 EPHB6 INSR NLK IKBKB EPHA6 MATK NUAK1 CSNK1G2 PIK3CG CSNK1A1L CDK4 TTK FLT3 MAP3K5 CDK9 RPS6KB1 MAP3K1 MAP3K19 NTRK1 MAP3K10 PLK2 NTRK2 RIPK1 PIP5K1C TNIK ERN1 PDGFRB HIPK2 CASK NEK10 EIF2AK1 TLK1 DCLK2 CLK4 MINK1 MET PIK3C3 SBK1 STK36 ACVR1B GSK3B PAK2 CDK5 IRAK1 FGFR2 TNNI3K CAMK1D CAMK2B PIK3C2B NEK6 CSNK1A1 EPHA1 MAPKAPK5 CDKL2 PRKX MYLK PTK6 CLK2 RIOK2 DAPK3 MAP3K4 HUNK NEK3 BMPR2 CDK14 TNK2 MELK CIT LATS1 BMP2K STK32A PRKG2 PAK1 GRK3 MAP2K6 CDK16 AURKB MAPK9 DSTYK MAP4K3 ITK SGK2 EPHA2 STK24 MYO3B CSF1R STK39 BMPR1A NEK2 STK25 MYLK4 CDK15 NUAK2 TIE1 PDPK1 LCK SGK3 CSNK2A2 FGFR4 SRPK3 EPHB2 PAK5 TEK BRAF MAK ANKK1 MAP3K3 MAP2K4 MAP3K13 CDK11A IGF1R ABL2 MAP3K6 CHUK COQ8B MAP3K15 MAPK10 MYO3A PAK3 HCK TAOK1 SIK2 PLK4 CAMK4 SRPK1 MAP3K11 TYRO3 CDKL3 DCLK1 AURKC GRK7 PIK3C2G FRK CLK3 ROCK2 MAPK8 MUSK MAP4K4 CLK1 TBK1 PKN1 PDGFRA STK32C TRPM6 KIT WNK2 PRKCH PIK3CA PRKCE NEK4 NEK5 TNK1 MTOR BMPR1B MAP4K2 SGK1 OSR1 ULK3 CDK2 CILK1 PLK3 STK32B PIM1 STK16 DYRK2 NTRK3 MAP2K1 ALK MAPK1 HIPK1 DCLK3 STK11 CSK RAF1 NIM1K PAK6 CDKL1 EPHA4 MAPKAPK2 MST1R CAMK2A DMPK PRKD2 TAOK2 PIM3 PTK2B SRMS PIM2 CSNK2A1 CAMK2D TGFBR1 BMX EPHB3 KDR SRC EPHB4 ACVRL1 PI4KB MAP2K3 PKMYT1 INSRR EPHA7 RIPK4 PIP4K2B ERBB3 NEK1 GAK STK10 ERBB2 VRK2 RIOK3 DYRK1A PRKCQ MAPK3 GRK4 CDK18 SLK ZAP70 GSK3A MAP4K5 WNK1 STK3 SRPK2 CSNK1G3 TXK PIK3CD CDK13 ULK2 WEE1 ACVR2A IKBKE ACVR1 TSSK3 MAP3K20 LRRK2 CHEK2 PIKFYVE PRKCD EPHA3 PIK3CB WNK3 TESK1 PRKG1 CDK8 EGFR SNRK MAP3K9 FLT1 MERTK RET AURKA DAPK2 CDKL5 PHKG2 AKT2 RIOK1 GRK1 PRKD1 WNK4 ERBB4 EIF2AK2 STK17A FYN LYN STK26 HASPIN MAPK7 FGFR1 DAPK1 AKT1 MAP4K1 MAPK15 BLK PIP5K1A PIP4K2C MARK1 CHEK1 SYK PKN2 MARK3 TGFBR2 PAK4 BUB1 LATS2 COQ8A TEC MKNK2 CSNK1E MAP2K2 BTK CDK11B NEK11 RIPK2 PTK2 EPHA5 CAMKK1 ULK1 PRKCI CSNK1G1 CDK7 MAP2K7 FLT4 IRAK3 MKNK1 PLK1 BRSK2 CAMKK2 PRKD3 CDC42BPG
Column: mct-25-1042_supplementary_data_suppsd.xlsx-Sheet1-Target

Genes (10): AKT1 ERBB2 RICTOR ERBB3 MET PIK3CB PIK3R2 PIK3R1 EGFR PTEN
Column: mct-25-1042_table_s1_supps1.pdf-0-Unnamed_0

Genes (11): PIK3R1 RICTOR PIK3CA PIK3CB AKT1 PIK3R2 MET ERBB4 EGFR ERBB3 ERBB2
Column: mct-25-1042_table_s2_supps2.pdf-0-Unnamed_0

Paper: PMC13335793
